Gene lists read by software from the paper's tables and supplementary files (Rummagene). Names were converted to human gene symbols, whatever the organism studied; row order is not kept.

Genes (6): VIT TGFB2 SFRP1 MMP11 GAPDH TGFBR3
Column: 10911_2023_9542_MOESM4_ESM.docx-0-Gene
Caption: 16 randomly selected cases (8 metastatic, 8 non-metastatic). Primers are detailed in Supplementary Table **4**  Supplementary Material 4

Genes (15): PCOLCE2 SDK1 SORCS2 B2M POSTN COL8A1 XRCC1 VIT COL11A1 LTBP4 GAPDH BGN GREM1 MMP11 COL6A5
Column: 10911_2023_9542_MOESM4_ESM.docx-1-Gene
Caption: 16 randomly selected cases (8 metastatic, 8 non-metastatic). Primers are detailed in Supplementary Table **4**  Supplementary Material 4

Paper: PMC10313573
